Paper: PMC7924332
Source: Rummagene, which extracts columns of genes from supplementary tables. Genes are given as human symbols even where the study used another organism, and not in the table's order.

Column: ijms-22-02113.nxml--Proteins
Caption: (ABCB11, ABCB4, ABCG5/G8, ABCB1 and ABCC2) and regulate their folding, trafficking, stability and function (**Table 1**)  Molecular partners of canalicular ABC transportersAP2BACsBAP29BAP31CALCalnexinCalreticulinCav-1CD44EBP50EzrinFBXO21FynGP78HAX-1Hsc70IER3IP1LKB1MARCKSMyosin VbMLC2PDZK1Pim-1PI3KPKA and PKCRAB4RAB5RAB8RAB11RACK1RadixinREEPRma1, TEB4 and HRD1RNF2RSK1SCFFbx15Src kinaseTMEM14ATMEM205TRAM/TRAPUBC9UBE2R1USP19
Genes (23): AMFR, BCAP29, BCAP31, CD44, CDC34, FBXO21, GTF3A, HAX1, IER3IP1, MARCKS, NHERF1, PDZK1, RAB4A, RAB5A, RAB8A, RACK1, RNF2, RPS6KA1, STK11, TMEM14A, TMEM205, UBE2I, USP19
